Source: Rummagene, which extracts columns of genes from supplementary tables. Genes are given as human symbols even where the study used another organism, and not in the table's order.

Genes (55): MAS1 PNMA5 DCBLD2 SRSF1 CIAPIN1 PRMT7 WTAP UBL7 CD99 RAP1GDS1 CPNE3 NAPG PSAT1 ANKRD13D CCNB1IP1 SLC44A3 C1QTNF3 GTF3C3 MAPK1 NPM1 DCAF4L2 CTRL CD80 EGFR TIMM44 PCDHB12 SARNP PTMS NR2F1 SNX32 TSPAN13 DAB1 PRR23E SF3B1 NDEL1 HIP1 KDM1A TRH FAM161B ZNF428 MS4A3 RPLP0 TUBB6 CA12 TMOD1 PTP4A1 ASAH1 ADCK5 SLC16A2 LPIN2 GPR78 ATG4B CNP CALCOCO1 TWF1
Column: 13045_2020_918_MOESM6_ESM.docx-0-Protein
Caption: able to classify both HCC patients versus healthy and HCC versus cirrhotic (Additional file **6**)  Additional file 6:. Table S2. Performance of 55 potential biomarkers in the test phase (II)

Paper: PMC7330948
